Paper: PMC8713791
Gene lists read by software from the paper's tables and supplementary files (Rummagene). Names were converted to human gene symbols, whatever the organism studied; row order is not kept.

Column: pnas.202100687.nxml--Unnamed_0
Caption: the nine-member transglutaminase protein family, among which five clinically significant autoantigens have been identified (**Table 1**)  The transglutaminase protein familyTGM1TGM2TGM3TGM4TGM5TGM6TGM7F13A1EPB42
Genes (9): TGM7, TGM1, TGM3, TGM2, TGM6, F13A1, EPB42, TGM4, TGM5
